Paper: PMC7486119
Source: Rummagene, which extracts columns of genes from supplementary tables. Genes are given as human symbols even where the study used another organism, and not in the table's order.

Column: elife-60637-supp1.xlsx-Up_log2FC_1-Unnamed_1
Caption: of protein expression in MHH-ES-1 cells treated with Talazoparib 1 µM for 24 hr (**Supplementary file 1**)  Raw and analyzed TMT-MS data in MHH-ES-1 following Talazoparib treatment (1 µM for 24 hr)
Genes (252): WARS1, NEXN, GRP, ADD3, IFIT1, CDH11, ATXN1, SERPINH1, ITGA4, IL1A, SLC1A1, PCDH7, CD1C, GLI3, SLK, CMBL, PHOSPHO1, CDK6, CAVIN3, SNX18, LPXN, NRGN, SOX1, CLMP, RAB3B, PNMA2, TNFAIP6, GSTM1, CEBPZ, RDX, SLC16A1, MMP1, CAV1, CD3G, PTPRC, VAV1, HLA-A, ZFPM2, FN1, ARFGAP3, TOX2, DUSP6, MACF1, FNBP1, DNAJC12, TCF12, CLVS2, TNC, NINJ2, ADA, IGF2BP1, ANO6, PPT2, PCSK2, RCSD1, NOS1, ZNF816, PKP1, PRKCB, OLFM3, JUN, NEFL, INA, LEF1, BASP1, TSPAN7, STMN3, H1-3, CD53, ANXA6, LARP6, SMPD1, TNFRSF10A, DLG2, PRSS35, FZD1, OAS1, RIN1, TCF7L2, SLC7A5, DDX54, ECM1, BCAT1, CAVIN2, DLC1, LYZ, UGT3A2, TOX, HMGA2, CAV2, GAP43, PAG1, RCN3, NPTXR, SARM1, IKZF1, RNF168, ARMCX1, NOPCHAP1, NCKAP1L, CTSS, NUCLEOLIN, HSPH1, EHD4, CYP4F22, CES1, SDC2, IFI16, SYT6, SYT1, RHOH, FYB1, CRIP2, NEGR1, SAMSN1, TSPYL5, TTYH3, GIMAP2, UAP1, SSNA1, VIM, SLC35G2, DCDC2, CD3E, FADS2, SOX2, HLA-B, CTHRC1, ALX4, MXRA7, OLFML3, LCP1, TAGLN, TSPAN8, BCL11B, TPSAB1, HCLS1, ENPEP, SERPINB8, RBBP4, FZD8, SERPINB2, FCGRT, CD99, CNTNAP2, EPHA2, BAHCC1, STEAP1, POR, NPRL3, RNASEH2B, ISG15, TRIM44, TGFB1, ARHGAP30, RBM3, MTHFD1, POLR3K, TNFRSF10B, ARHGAP15, PLA2G4A, CD84, APBB1IP, WAS, ITGA5, GRWD1, NGFR, SASH3, NEFM, GRAP2, LIMD2, RIPPLY3, GPRASP1, MGRN1, GDF15, PARVB, PCLAF, TMT1B, TPM2, ARHGDIB, DAPK1, SORD, SCARB1, JAG1, ITM2A, CNRIP1, IL1RAP, CIRBP, FERMT3, RB1, SPATA13, SERPINB9, OAS2, CACNA2D1, JCAD, MAP1B, IFIT3, LGALS1, AKAP12, CRIP1, NRCAM, PREX1, FTL, SSBP2, HMOX2, GIMAP1, KLHDC7B, SH2D1A, SLC6A6, EVL, SLAIN1, NPY1R, DNAJA4, ABHD6, OPLAH, DOCK2, SLC26A2, AKR1C3, GSTM4, MT1B, SPART, CSRP1, DPYSL2, NR0B1, SYNPR, SLC30A3, SIRPA, KDSR, DLGAP1, NTNG1, AMER2, SERPINE2, BARHL2, ADRB3, HSPB8, SMPDL3A, CC2D2A, XAF1, ADGRG2, DAB1, THY1, SPN, ZAP70, MLLT11, MAP1A, DNTT, ZNF703, COA4, POU1F1, LCK, ARMCX2, APCDD1

Column: elife-60637-supp1.xlsx-Up_log2FC_0_5-Unnamed_1
Caption: of protein expression in MHH-ES-1 cells treated with Talazoparib 1 µM for 24 hr (**Supplementary file 1**)  Raw and analyzed TMT-MS data in MHH-ES-1 following Talazoparib treatment (1 µM for 24 hr)
Genes (759): TMA16, GSTM4, ANTXR1, SORD, BSG, C1D, TCF7, NPY1R, APBB1IP, CACNB2, CD1E, SAMSN1, IRF9, ZC3H8, HLA-B, SPART, COLGALT2, TNC, HERC5, TIMP1, POU3F1, DHFR, SERPINE2, IL1RAP, NPTXR, CACNB3, ETS1, DESI1, RSL1D1, GIMAP2, POR, UTP23, PRKCE, ADAMTS4, FAS, ANXA6, COX7A2L, SMG8, TGFB1, ELMO1, PPM1F, MXRA7, POLE3, MAX, CTNNAL1, GBP1, CHN2, CCND1, SPHKAP, CAVIN1, MFAP4, INO80B, SERPINB9, MGRN1, MYL4, EMILIN2, NGFR, SLC34A3, TRIM3, SIRPA, ENG, OTX2, CORO1A, OLFM3, ARFGAP3, DDX24, GBP4, LUC7L, DAB1, PCDHB13, CDC45, ALX4, EBF3, FADS2, CCND3, DCDC2, RRAS, CD7, OAS2, ZEB2, GFRA2, ARMCX2, RCSD1, CAD, MRTO4, BAHCC1, SNX18, PREX1, IRS2, ARHGAP19, CBR4, HDLBP, ATAD3B, CTHRC1, MTG2, CC2D2A, MADD, NKD2, DPYSL4, RAB33A, HOXC9, HSPE1, GIMAP6, NUDT15, EPB41L2, SOX6, TIMP3, CAV1, DNM1L, CRLF1, AMPD2, HMGB2, RNASEH2B, MT1B, SNX33, DNAJC12, H1-3, COX19, HBB, MAP4K4, IREB2, TOR1B, KPNA3, DPYSL2, PLEKHO1, OAS1, MAPT, ARHGAP30, SPRYD4, GAP43, MAF1, HMOX2, AHCY, NEFM, GLYR1, TMEM245, SIX6, DLGAP1, WDHD1, HDAC4, NCKAP1L, ITPRIP, CPEB2, PAIP2, VPS35L, CCDC86, CDR2, PCLAF, CD53, DDR2, ADGRG2, PKIA, SMARCA1, AKR1C1, PTX3, ARPP21, DUSP6, FAHD1, NEGR1, SH2D1A, RGS19, GINS4, NEIL3, MLH1, HSD17B12, NIP7, BICD2, DOCK8, DAB2, IFIT1, GTF3A, ME1, TSPAN7, ISG15, GPX7, IGF2BP1, NR0B1, INPP5D, ITGB2, RASA3, RAB37, KATNAL1, RBM3, CPS1, CEBPZ, IFIT2, SCD, CD5, MTHFD1, RDX, EHD4, SOX1, GRAP2, NUDT11, SLC43A3, GJA1, MX2, C8orf33, SSBP2, CYP4F22, CENPK, CFL2, HLA-C, HIRIP3, SLC25A6, UQCRB, TCF12, SERPINB2, HLA-A, CTNNA1, KLHL13, MSANTD4, GNAI2, SATB1, H1-5, TNFRSF10A, ZAP70, WDFY1, GIMAP1, SERPINB8, CAVIN2, NAT10, MACF1, MYCBP, LEF1, HMGA2, RB1, METAP2, LYZ, SOX2, KLF5, CYRIA, SP100, OAS3, HSPH1, IL1A, TPT1, GPRASP1, AMER2, UQCC1, AARS1, FADS1, STX2, NAP1L1, ATP6V0D1, TRIM44, IRF7, IKZF3, DGKE, NIBAN1, KIAA1958, KIF15, MAP1LC3A, CYFIP2, MPP1, RANBP6, DEF6, SPN, OSBPL6, ZC3H12C, ZFPM2, PCOLCE, BCL11B, ADD3, HBD, TRIAP1, TFDP2, SERPINH1, ORC6, CD48, HELZ2, CITED2, CEACAM6, NSMAF, CIRBP, AGAP2, MAP1A, TMSB10, FNBP1, SDCBP, GRWD1, ZNF703, CARHSP1, TPM2, PDLIM5, ALKBH1, FOSL2, DCAF16, FHL3, SLC35G2, ARHGEF18, WBP4, RUNX1, PTPRN2, PLA2G6, CDH11, PTDSS1, CTU1, SLC7A5, MCM4, FMNL1, BET1L, TK1, IFI16, CPNE1, SLIT2, RWDD4, GMFG, SDHAF3, KBTBD7, FBXO10, ERAP2, SP140L, JAK1, GPA33, CACHD1, ADAP1, THAP11, FARP1, C12orf75, LDAH, IQGAP2, H1-1, TUBB3, ATP1A3, SLAIN1, TSPAN8, FGF13, FSCN1, UHRF1, JAK3, GSTM2, FN1, POU1F1, ABI3, MYOM2, CD96, RPL14, KMO, PDCD2, SCARB1, FXYD2, NOS1, PRSS35, SOD2, VIM, DOCK4, JPH1, TIPIN, NEFL, CNRIP1, CD3E, GDF6, CADPS2, ATXN1, NOPCHAP1, PKP1, SALL2, MAP1LC3B2, WAS, EEF1D, CLMP, SEC11C, TSPYL5, SYT1, SLC1A5, TCF7L2, ARHGAP15, PTPRS, NKX2-2, RAB34, TRHDE, CD1B, PFDN6, IPO5, LGALS9, CCDC8, PHOSPHO1, DSE, AKAP7, SARM1, CRIP2, PDCD7, SMAD4, ZNF816, PGAM1, SMPD1, DENND2D, PLA2G4A, NRDC, TUBB6, XAF1, DNTT, TAGLN, TMPO, CD247, CHMP4A, RAD18, MCM6, RRM1, ECM1, NELL2, STAT1, SLC39A14, NUDT16L1, PFN2, ATP11C, MTCL3, RHOF, ACAP1, LIAT1, ING5, AKAP12, PEX5L, SH3PXD2A, PCGF6, GINS3, LARP6, GRPEL1, TNFRSF10B, SH3BP5, SET, CHORDC1, ASF1A, COA4, MSN, ATP8B1, KLHDC7B, CAVIN3, VRK1, PLD3, ARHGEF6, EPM2AIP1, NDUFAF2, HMGB1, JAM3, DAPK1, UGT3A2, NTAQ1, CMBL, NRGN, THEMIS, TPSAB1, PAG1, CAV2, OPLAH, DOCK2, BST2, DYNLT3, TMT1B, EMG1, EPHA3, DLC1, THY1, SLC1A1, GCH1, PER3, ARMCX3, ENPP1, IKZF1, EVL, TOX, RAB39B, SLC1A4, IFIT3, PECAM1, NQO2, RIF1, ZNF655, LCP2, RHOH, PROSER2, PCDHGB5, SLC5A6, CD99, UNG, MX1, RANBP3, SEPTIN1, SLK, MAP1B, MRC2, RIDA, GRK5, SPATA13, STEAP2, NOLC1, IMPA1, DDX54, SMPDL3A, SEMA4D, ADA, FLRT2, IKZF2, ITGA4, SDC2, NFKB2, CBFB, RCN3, STAT6, RIN1, LIPI, AFAP1, USP11, CARMIL2, BAG2, MPI, INA, PTP4A2, BAG3, IFFO2, UBASH3A, ANO6, TNFAIP6, PLPP6, ZC4H2, PPT2, CTCF, CD38, ITGAL, PSD4, PTPN22, PTGS2, PHF20L1, STMN3, GSTM1, CTH, RPIA, FERMT3, ZEB1, EPB41, PCDH7, LDHB, SYT6, ENPEP, ROCK2, MACROH2A2, RAB3B, LCN1, SYNE2, CRIP1, ARPP19, C12orf43, JCAD, FYN, PIPOX, PRKCA, CD3D, BIN2, CRABP1, MMP14, CD3G, ERG, WIPF1, DAPK2, LPXN, MMP1, TFRC, PKN1, HSPB8, LENG1, MCM5, MBNL1, HVCN1, MYB, PRKCB, UAP1, ARHGDIB, LRATD2, AKR1C3, TMCO1, RET, NINJ2, SLC7A11, JUN, ZCCHC3, DNAL4, EIF4G3, ITM2B, IMPACT, LCP1, CASP2, SH3TC1, SLC18B1, HSD17B2, KDSR, RNF26, PLXDC2, CSRP1, SLC2A3, ADRB3, SDHAF2, STEAP1, GZF1, CAPN15, TELO2, PRKD1, ZDHHC3, CDKN2AIP, FTL, CTSS, GNA15, MCM3, ELOVL5, FZD8, CHAF1A, JAG1, GTF2F1, ABCC4, TCF3, RBM28, TTYH3, CACNA2D1, CNTNAP2, PJA2, ARHGAP4, TYW3, NTNG1, PTPRC, SUV39H1, C9orf78, VAV1, NPRL3, FLI1, APCDD1, RNASEH2A, GTF2F2, SREK1IP1, SRM, ICAM3, LRRC8C, FDFT1, CLVS2, SUGT1, RNF141, TYMS, NEXN, IFI44, PARVB, NRCAM, PDGFRB, FBXO4, MPHOSPH6, PKIG, OLFML3, MAN2A1, AK3, ABHD6, ITGA7, SLC30A3, SLC6A6, ESF1, ROR2, GALNT4, DLG2, SSNA1, SASH3, FBXO45, SIVA1, DNAJA4, PPDPF, CD1C, PRR3, LGALS1, ACSS3, GIMAP5, TRAF3IP3, ZCCHC9, LBH, CD84, POLR3K, NES, ARHGAP17, BCAT1, NOP2, PAN3, EMB, FZD1, PARP16, CEP295, ARMCX1, GDF15, QNG1, BASP1, CCN2, IFIT5, KCNAB2, ARHGAP25, PLEC, RALY, PBDC1, MLLT11, ERCC1, EHD2, ZNF711, XPC, MTERF1, ITGA5, IKBIP, HELQ, ELF1, GIMAP7, PCSK2, RIPPLY3, EPHA2, EMILIN1, FCGRT, CKAP5, DUT, ESD, CAPRIN1, CDKN3, HSF1, NUCLEOLIN, LRP4, RBBP4, LIMD2, SLC16A1, UBR7, PTPN13, LCK, SYNPR, CDK6, EFNB1, EEF1A1, GLI3, PINX1, OXA1L, STAMBPL1, HTR3E, SDF2L1, SLC26A2, RPL22L1, CES1, GRP, RGS10, POMP, MAOA, ZNF605, BARHL2, C19orf53, HMGCR, TOX2, FYB1, TESC, RAP1GAP, CD2, MYO1G, L3HYPDH, SP110, WARS1, RNF168, HCLS1, SGTB, PNMA2, GLG1, UBN1, ITM2A, CDKN2C

Column: elife-60637-supp1.xlsx-Down_log2FC_-1-Unnamed_1
Caption: of protein expression in MHH-ES-1 cells treated with Talazoparib 1 µM for 24 hr (**Supplementary file 1**)  Raw and analyzed TMT-MS data in MHH-ES-1 following Talazoparib treatment (1 µM for 24 hr)
Genes (370): ITGA2, MTARC1, DSC2, OXR1, ANXA4, PDLIM1, PLEKHA6, S100A14, ANK2, TNS3, PITX2, SACK1B, EPS8L2, PHLDA2, ITGA3, PLCG2, ELAPOR1, PALMD, SLC44A2, ACSS2, MBNL2, SDHA, ERICH5, MUC1, INSM1, RARRES1, FBLN1, RHBDL2, ARHGEF19, SPINT1, ARHGAP8, ESRP1, EPB41L4B, PLA2G2A, FOXI1, IGSF3, SPRY1, HLA-DQB1, MARK1, TP53I3, SH3YL1, ALDH1A1, TTC39A, SPECC1, DSP, ANXA8, INAVA, PLIN2, SNX7, HID1, RTKN, GFPT2, PDZK1IP1, CYB5A, MYO5C, SLC67A1, MGP, PROM1, CYP27A1, H1-0, TAGLN3, KRT18, GALNT3, C6orf132, KRT17, ANPEP, STRA6, SORT1, CYP1B1, ATP1B1, IMPA2, SCRN2, SSH3, LSR, PLPP2, SERPINA7, RAB27A, CLDN3, KRT80, FOXC1, ADGRG6, CD9, MCL1, KYNU, SUGCT, KRT15, ALOX5, CRYM, NCEH1, ALDH1A3, SACK1H, LLGL2, TPD52L1, PPP2R3A, PPP1R13L, CDKN2A, SOX9, VTCN1, AVIL, RBP1, OAT, PDZRN3, S100A3, HMX2, REEP1, PICK1, RBBP8NL, FUCA2, SFRP1, LNX1, CD59, PHACTR2, PROX1, MYO1D, APBA1, S100A16, ATP6V1B1, AGR2, KCNN4, PRKCD, EPB41L3, KRT4, MARCKS, KLK5, ANXA3, MLPH, RYR1, PYCARD, DSC3, FHIT, PDE5A, KSR1, S100A4, SFN, KRT14, CDC42BPG, IGFBP3, EMC2, MAP2, EFHD1, SUSD2, VWA3A, MYO5B, PTGFRN, BCAR3, KDF1, HTRA1, GPRC5A, DSG2, ASS1, S100A2, GCA, PCDH1, MPP7, NCAM1, TJP2, LXN, STARD10, CD14, HEBP2, HPSE, CALML5, LGALS3, CDH1, NAV2, SIPA1L1, FCHSD1, MAP7, HLA-A, CASP14, CCDC9B, ELMO3, S100A9, SOSTDC1, PRKACA, MBP, CORO2A, SLC1A6, EHF, ITGA6, POF1B, NEBL, SLC27A2, MAN1A1, ANO1, OSBPL10, SUOX, DHRS11, COMTD1, HLA-B, ESRP2, FABP6, CACNA2D2, TUBA4A, MAN1C1, MME, TGFB2, ANK3, TPM1, KRT7, CDCP1, CERS4, MCF2L, ASAH1, TTC39B, DNM1, RBM47, TACC2, MELTF, CD82, VCAN, STAP2, MTARC2, CTDSPL, ACY1, MYH14, MET, CCDC175, PKP3, CDH3, NMRK1, SUMF2, GRHL2, FCHO2, SLC22A5, CD44, WNK2, AHNAK2, AURKB, RHPN2, TRIM29, KRT8, TACSTD2, COL18A1, BAIAP2L1, PHLDA3, SH2D4A, SERPINB1, ARHGAP29, PTPN18, RAB27B, PTGES, SPINT2, MARVELD3, SIGIRR, MYBPC2, CARMIL1, DHRS2, DHRS3, IDO1, AIF1L, TLE2, KRT71, TPMT, EFNA3, VGLL1, FAM114A1, UGGT2, LAD1, TNFAIP2, SH3D19, ADH1B, BCAM, ST14, TSPAN15, JUP, KCTD15, TJP3, CYP4X1, SORBS2, EMP2, NUDT16, S100A7, KIF21A, TPM4, IL18, CRABP2, MAPK13, SERPINA3, MAGEA3, KLHL36, F11R, PKP2, N4BP3, PPM1H, H1-6, DTX4, HLA-C, ETHE1, SORBS1, GM2A, FAAH, KRT6B, S100A8, BROX, EPS8L1, CGNL1, SMPDL3B, TFAP2A, RAB29, PLAAT3, SEPTIN3, GYG1, KRT19, ITGB6, EGFR, SDC1, KRT5, AKR1B10, C1orf116, KRT86, ARFGEF3, ACSL5, LRRC8B, SPIN4, EFCAB3, ANXA8L1, EPCAM, KRT23, FHIP1A, GRAMD2B, MYO6, TMEM40, STEAP4, VAMP8, PLPP3, TNK1, DOCK9, GPM6A, CRYBG2, OCLN, S100P, GLYATL2, CP, EPHX1, VSIR, EPB41L1, LANCL2, EOGT, AGAP1, ZNF185, GRB7, CASK, PFKFB2, ANK1, CDS1, PANK3, PPIC, RAB25, SLC6A14, PTPRG, SOWAHB, NECTIN4, SERPINB5, MAL2, AZGP1, KRT16, NHSL3, CTSZ, ACSL1, PLEKHG4B, CXADR, EFNB2, ERBB4, TRIM50, SULT1A1, CD46, KRT3, AIFM2, MYO1E
